Paper: PMC12178829 (part 2 of 2)
Gene lists read by software from the paper's tables and supplementary files (Rummagene). Names were converted to human gene symbols, whatever the organism studied; row order is not kept.

Column: mmc4.xlsx-Sheet_3-MEG3-KD_Down-GeneName
Genes (977): ACER2, MYH16, SLIT2, IL6ST, ZSCAN23, CACHD1, MACF1, PLEKHA5, BTBD8, HYCC2, SYNJ1, PKIB, LTBP2, PCDHA6, ZNF641, PEG10, TNFRSF21, MICAL3, B3GNT5, DCHS2, MIS18BP1, IPPK, STRN, SPIN4, EEA1, SCML2, SDE2, FLG, TENM4, NEMF, PHIP, SYNJ2, ENTPD7, TMTC2, ARL2BP, SERPINB2, ZRANB1, ITGB1, AFG3L2, CD160, SOCS7, MCTS2, CTSE, SYNE3, PTPN13, CDON, CCNK, ATP13A3, MANEA, PKP2, FDPS, MEMO1, AHCTF1, CSGALNACT1, CENPF, SGTB, CMTM1, SLC6A6, NOP9, MAN2A1, AASS, GRK3, KIF21A, FAN1, ERI2, RIMS2, MAT2A, ERC1, KMT2A, FARP2, FGF5, FAM184A, HEATR5B, RGP1, SC5D, ZBED6, ZBED3, ARSJ, EDEM3, KCNQ5, SLC10A7, BARD1, GNPNAT1, DAGLA, CAMSAP2, EXOC7, MBNL3, HBP1, ANKFY1, CCDC186, PRRC2C, ZNF770, THBS1, ZNF510, CRYBG3, HOOK1, ITGB3, DHCR7, TPR, NCAPG2, ADRB1, MAN2A2, GPR75, RELL1, DOP1A, NIPA2, NOTCH2, ROCK1, PHLPP2, NOMO2, RGPD8, ERCC6L2, PCDHGC3, PLCXD2, RNF169, NF1, SMG6, TMCC3, EHBP1, PCDHA4, ZFYVE9, CEP350, PDZD2, PTPRC, ITPRIPL2, NFATC3, LTN1, IGF2R, ANKRD36, COBLL1, FBXL18, ANKIB1, SRFBP1, KIDINS220, SNTB2, RAB43, DOCK9, SON, APPL1, MPP7, PCSK6, HAS3, ARFGEF3, FNIP2, ZDBF2, TRAF3IP3, MCTP2, RINT1, NALCN, SLC35D1, CRACD, STAG1, PRSS53, KIAA1671, TRUB1, MYH15, SH3BP5, SELENOI, FUT3, LIMD1, TRIM2, WDFY3, FRRS1, DSG2, CCDC144A, ALMS1, MALL, PDZD8, PHC3, FASN, LRBA, AKAP13, FAM161A, TBC1D14, LRRC8C, PAQR3, ETS1, SMCHD1, SCYL2, HYCC1, DOCK4, ZSWIM6, DDX21, KRT80, POM121, ARHGAP11A, SAMD12, LCTL, RAPH1, KLHL15, MAP4K3, ALDH1L2, SACS, TAOK1, EPB41, LDHAL6A, MBOAT1, TLCD4-RWDD3, LPP, NEB, KBTBD8, CEP290, PHLDB2, APAF1, POMK, NBPF8, SVIL, N4BP2, ATM, SCD, IL1RAP, ANKRD36C, MYO9A, TMEM182, NBPF3, PEAK1, IRS1, CEMIP2, POLK, CABIN1, LIG4, CENPI, KIF15, CENPE, MEF2A, TANC1, SCHIP1, UNC119B, ADAM21, SLC36A1, OPHN1, PHACTR2, BLTP3B, PRKCA, KANK4, PTPN22, UTP20, MON2, FAM169A, BNC1, NCOA3, RP2, JMJD1C, TET3, PADI2, KIF14, ANKRD61, BORA, INSIG1, HOMER1, NCR3LG1, ANO1, SETD7, DMTF1, TAF2, TP53BP1, TXNDC5, GOLIM4, M6PR, KLHL23, RUMY1, PPP1R12A, FOXN2, MICAL2, PTER, DIP2B, EXPH5, DCAF1, FAM217B, MKLN1, ITGA6, STK24, OVOL1, FHIP1A, CCSER1, CEP192, EGFR, FANCM, STIL, CCDC15, XPO4, HERC1, SGPP2, LRP12, SLC38A1, ELOVL6, JAG1, NAV3, ASPH, TRIM33, MATCAP2, MIDEAS, ATP11A, FBN1, PIK3C2A, CEP170, AKAP12, PTAR1, UTRN, FAM199X, PPARGC1B, SLC7A11, SORL1, ATXN7, IGF2BP3, FBN2, USP37, HIVEP1, PCDHAC1, GALNT3, HAUS6, BAZ2B, SH3BGRL2, ARHGAP26, ADCY3, SPATA13, TENM3, CHM, CNTRL, USF3, MRTFB, TBC1D8B, CLASP2, CHSY3, CIP2A, USP9X, SMG8, BIRC6, SRXN1, BRWD3, EDC4, NEK1, CAP2, BOD1L1, COL12A1, SPTLC1, LEPR, ANKRD36B, HIPK2, HMGCS1, ATP2B4, ITPR3, ZDHHC21, ZNF354C, APCDD1, GRIP1, PIK3R1, HOXA6, ITGA2, RAB23, PLS1, MMS22L, ZFP69B, POLQ, CPD, CD2AP, DLG5, NR2C2, ANKRD50, SLC16A7, PLK4, LRP6, NEMP1, NTN1, PLEKHH1, IREB2, TAF4B, RNF31, CCDC18, BMP2K, ACACA, SYDE2, UBE4A, MACC1, ANKRD44, ZNF649, BPTF, POF1B, DICER1, KLF7, MUC16, B3GALNT2, MAML2, BBX, NEK4, FMNL2, TTF2, E2F7, GALNT4, CLOCK, DYNC1LI2, PRKDC, KLHL28, ST6GALNAC5, MYO18A, VCAN, MAP7, SASH1, MAST4, GTF2I, PTPRK, URB1, CNTF, MINDY2, MAN1A2, PDE5A, ZNF124, ZNF280C, BMPR2, INHBA, CDH11, NCAPG, MID2, ANLN, MYEF2, INSYN2B, CDCA7L, CEACAM6, HERC2, GPSM2, ADAMTS1, KIF20B, TRIO, BRIP1, TBC1D4, PRRC2B, CHORDC1, UBR3, TRAPPC10, PARPBP, SYT1, RMI1, E2F8, SLC25A15, ARHGAP42, CKMT2, ZBTB38, ATP10D, CLDN4, UBR1, ADGRG6, FHOD3, ADAM9, ZNF236, KLF11, PKN2, TTBK2, MMP16, LRRC8B, GUCY1B1, RIF1, DNAJC6, CYP51A1, TMEM154, SECISBP2L, MOSPD2, FANCI, MCM3AP, VGLL3, ANKRD17, DPF3, VCL, ZNF292, LYST, STARD4, TIAM1, REL, NNAT, NCKAP1, HSPA4L, ARHGEF35, EHF, CFAP210, ZNF827, HIPK3, BUB1B, GALK2, FGD6, MYSM1, TTN, KLHL11, POLR2B, LEMD3, LRRC8E, ATP2A2, CYB5R5, MLANA, PIGB, CERS6, P2RY1, ZNF106, RBL2, LDLR, STOX2, PLA2G4A, TTPA, RALGAPA1, LPCAT3, ADGRL2, WRN, PTPN11, DOCK7, PTPRG, KMT2D, LATS2, EPB41L4A, MEGF9, SIX4, EBLN2, CLSPN, TNPO1, SP4, DCLRE1A, DYNC1H1, FOXN3, OSBPL8, FAT1, FSIP2, NBEAL1, ROBO1, RB1, AP1AR, SMAP1, SBF2, ARHGEF12, FST, CDC42BPA, ATP11B, DMD, WDR7, ITCH, TXLNG, DNA2, GAN, WDR17, ZNF860, KLHL4, CREB3L2, GRHL1, CCNJ, ELF1, PTPRZ1, PAXIP1, KIF2A, REV3L, SEC24C, MKI67, ARL5B, SMARCAD1, PWWP3B, CLIC4, URB2, INPP4B, ABCB10, APC, AHNAK2, KLK7, HEATR1, KLK10, IDH3A, TMEM260, PPIP5K2, ATXN1L, ZNF699, DNAH11, SMC2, ADAMTS6, IKZF4, TENM1, NEK7, SMC1A, FADS2, ASPM, HECTD2, GTF2A1, ENPP4, GULP1, KRIT1, ATL1, STX17, ITPR1, SHPRH, TEAD1, ARFGEF2, SPTBN1, DMXL2, LPIN1, NCOA2, ALG11, TUBGCP4, GCOM1, WWC2, ANKRD18A, RECQL, DSC2, ZNF704, CERS2, ADAMTS3, DNMT3B, RFX7, CASP8AP2, ADAM17, COG5, ABHD2, FNDC3A, ECT2, CDKL5, ANKRD40, CHD7, TCP11L2, FBXL14, PPP1R9A, PCDHAC2, RPS6KA3, RAPGEF2, UHMK1, SASS6, UBASH3B, DDX3X, VPS13A, RUMY2, PALM2AKAP2, HELZ, GPR160, LCOR, SLC4A7, ASXL2, SETBP1, HK2, ITGAV, ARHGAP5, MATN2, AFDN, ERV3-1, KIRREL1, USP34, PCDHGB5, HNRNPU, CEPT1, ERMP1, VPS13B, ASCC3, TOM1L1, SNAP23, SEMA3A, ANAPC1, XDH, MYBL1, LIPG, CPLANE1, NIN, SLC2A12, CSNK1A1, ARHGAP21, RAPGEF5, EFNB2, ANK2, EPPK1, SMAD1, SDAD1, UBR5, MT-ATP8, PNPLA3, MED12L, MED13, NCOR1, CCNE2, SLC7A1, TSPAN18, ZNF724, ATP8B1, IGSF3, CUL3, HMGCR, MIB1, ATRX, EP400, TNC, LRCH1, ATP7A, CELSR1, ZNF484, HERC3, FYCO1, PTGER4, SMC4, LMBRD2, PTPRF, TLR6, CAND2, LIFR, CCDC121, ACAT2, SCAND3, SACK1B, NBEA, BUB1, FAM111B, PSD3, CGN, MTUS1, TASOR2, TRIM36, ARID1A, MYCBP2, KCTD12, FLNB, SYTL2, AIDA, ACLY, FAM135A, ZNF805, DSCAM, HS6ST2, ICE1, USP22, RTKN2, FAT4, SVEP1, ZNF460, PCLO, PDP1, RALGAPA2, KIF16B, ZNF384, LMTK2, NFAT5, TMPPE, ZNF81, LHX4, SERTAD4, QSER1, TOPBP1, MTMR6, IL31RA, ZNF507, BCL9L, IQCJ-SCHIP1, BLTP3A, ZNF551, USP24, ASH1L, MECOM, PIKFYVE, CHD9, ZNF525, ERVFRD-1, USP53, NOCT, SLC8A1, STEAP4, FRAS1, EPB41L2, FER, VRK2, ULBP3, ARL13B, DDHD1, PI15, CHD1, PDXP, KAT6A, NUP160, RAB11FIP1, INTS8, LRRC58, PMM2, ZNF852, DSP, LRP8, OSBPL11, COL4A4, CPEB4, RTEL1, MPDZ, LONRF1, NBPF26, MYO10, FIGNL1, EXOC5, UBE2V1, RO60, NEDD4, TGM4, MPHOSPH9, PCDHA12, ZNF711, ITPR2, SLITRK4, ADAM12, FNDC3B, TENM2, EML5, KIAA1549, PM20D2, TRPM6, CREB5, SQLE, LRIG1, BEND6, IL13RA2, MTBP, GAS2L3, NIPAL1, LBR, HIPK1, ATAD2, GPD2, SINHCAF, IL36G, OPN3, PLEKHM3, LIMCH1, LHX6, COL4A1, CD274, DMXL1, ITGAL, WASHC4, ZNF518A, SGMS2, WASF3, RFX3, BCL2, PRC1, DLAT, TRRAP, CLIP1, MAGI3, MGA, CRIM1, CBL, MED13L, DNASE1L3, NHS, DSE, ENAH, FCRLA, NRP1, IL7, TNKS2, INCENP, CDC42BPB, KIF5B, SPRR2D, RYR2, CHD6, SCML1, HMG20A, WNK1, HACE1, TRPM7, TNFRSF11B, ITGA4, SKIC3, SLC1A3, CEP128, FOXO3B, SLC2A13, MYO5A, CNOT1, TSTD2, ATG2B, SYT14, PABPC4L, OCLN, ESCO2, MTREX, GJA3, CCDC88A, MDN1, TMEM170B, PAK3, FRK, PANK3, MCM10, CEP97, PAG1, ZDHHC23, BDP1, KDM1B, KNL1, HSPG2, AFF4, NHLRC2, GIT2, XK, ARFGEF1, OTUD4, SEC23IP, EIF2S3B, MAP1B, TNIP3, TRDMT1, ZNF337, NT5C2, PBRM1, EPGN, ADCY7, LTB4R2, MT-ND4L, CCP110, ZNF714, SMG1, NUP153, DENND4C, SCAF8, UGT8, RAD51AP1, KIAA0825, RASAL2, NRIP1, ZNF595, SH3D19, IQGAP1, ANKRD26, AKAP11, DNAJC14, FBXO11, SLC16A2, MTCL1, BLTP1, SPIRE1, NECTIN3, ASAP1, CHML, LGR4, DTWD2, SLC7A6, CDKL1, BSPRY, ATAD2B, GSK3B, GK, RASA1, MYO5B, RASEF, CCSAP, CFAP418, FAM24B, MBP, TCF12, HPS3, BTAF1, ZDHHC20, ZNF281, FKTN, BCL2L2-PABPN1, SEMA3C, THSD4, TPPP, ITSN2, PJA2, CEBPZ, TSSK4, PRDM5, SATB2, CEP135, RADX, ARHGAP29, HECTD1, CD109, PCSK7, ASAP2, NPC1, VGLL4, TOP2A, CFAP97, DNAJC24, RBM12B, CEP295, MFAP3, ROR1, NIPBL, ROCK2, NCEH1, TCERG1

Column: mmc4.xlsx-Sheet_4-MEG3-KD_Up-ID
Genes (832): LSM7, ADAMTS5, COL28A1, PILRA, SH2D6, SDSL, PPDPF, KNDC1, SAA2, DUSP23, AURKAIP1, ZNF414, CARD11, FN3K, NOXA1, TNFRSF25, SSR4, S100A6, ITGB1BP2, HLA-DOB, RPS9, UQCC5, TTLL1, LCN2, PRR36, GNB1L, APOE, IFIT1, CITED4, NAA38, CLDND2, FLVCR2, THAP8, IL4I1, BEST2, TMEM238, FDXR, RHCE, NAA10, CA11, FOXH1, ANKRD23, CRIP2, CDK5RAP3, ATP6V1F, ZGLP1, PEG3, FLT1, DNAJC4, CD19, SPPL2B, SCARF2, HMOX1, CCDC88B, TEDC1, GAMT, PCDH12, GLI4, GALK1, PET100, MGMT, ASPSCR1, OAS1, CGB8, CIMAP1B, CCL5, ID1, ALK, SAXO4, PDZK1IP1, UXT, FAM234A, POLR2L, ZNF284, D2HGDH, RPP21, PEMT, PIGQ, CCS, SELENOM, TMEM89, H2BC5, RAPGEF3, OAS2, SHC2, RPL28, RFNG, ABHD14A, ATP5MC2, ERG, PTCH2, TIMP1, LAGE3, TNFSF12, RPS17, S100P, SCNN1B, BLOC1S1, SHPK, POLD4, PSORS1C1, AR, SDHAF2, TPM2, LYRM9, SLC33A2, VPS28, PHKG2, CCN5, CD7, CASP14, MRPL23, FKBP2, RNF181, VSIR, TPGS1, SLC25A10, PSCA, SCG5, DNPH1, NSMCE1, NDUFA7, ANAPC11, GCNA, DDTL, HLA-B, S100A13, LMF1, COMMD4, C1QTNF6, IFFO1, SYNE4, LY6E, PRPF31, ARSA, IQCC, ISG15, LRP1B, RNF112, LMO1, RPP25L, NRTN, MAP1LC3A, CHCHD10, FBXO44, CYS1, IFI35, BBC3, DIPK1B, DECR2, SMIM45, SYCE1L, PMF1, CALML6, NPIPA1, FXYD3, MIEN1, IFITM1, ALKBH7, CA9, EBI3, CYSRT1, MZF1, APOL1, IFI44, CDH16, SELENOO, JMJD4, CDC42EP5, PRRX2, FAM229A, PEX16, NUPR1, SPACA6, HSD11B1L, EFEMP2, MPDU1, HGF, ISLR, CLEC18B, PCOLCE, SAMD11, KRTCAP3, TLE6, COPS9, TERT, IRF9, CYP27A1, METRN, F12, MDK, C5AR2, THBS3, IFI44L, BCAM, RET, IFI6, TMEM134, MYL6B, NECAB2, JAK3, PYCARD, GLI2, WFDC3, PRR22, INO80B, H4C14, BTK, PPBP, SLC29A4, RGCC, DRC12, SCAND1, PIK3CG, HGFAC, DENND6B, ROMO1, S100A5, NOTCH4, CYP2C9, PYROXD2, C1QTNF12, IFIT3, SURF2, HDAC10, RAB26, DDIT3, CSMD1, CDKN2A, IFITM10, EPHB1, METTL26, CEACAM19, ZFTRAF1, REM2, PF4, MAP4K1, MT1X, NUDT14, LYG1, SPINK1, DDT, TNFRSF10C, ZNF524, EXOC3L1, RPS28, TMEM160, PLAAT4, CKB, CSF3, GRM3, ADH1B, PCSK1N, NTRK1, LGALS9, CTF1, ZNF581, UGT1A9, STXBP2, SCRN2, EFNA4, GALNT15, ATOH8, ABCC6, BAX, CCDC74B, CNIH2, H1-2, SPSB2, WDR97, RPL18, SPATC1L, CTXN1, MMP24OS, SEZ6L2, ZNF358, SLC22A14, IGFBP4, CPM, SYNGR1, INKA1, TMEM225B, LTBP3, SECTM1, ABCA9, CCN6, ADAP1, PCP2, APOD, TGFBR3L, SAA1, TREM1, NECAB3, TSNAXIP1, CBY1, SEPTIN1, AMY2B, OPRM1, SIGIRR, GRN, CYP19A1, TM4SF19, MUC6, NME3, NFKBIL1, SERF2, ZNF385A, ANKK1, ARL16, MRPL12, CTSF, DPM3, MYL2, BATF2, HSPB8, PAPLN, PLAAT2, PARP10, ZMYND15, TNNT1, DEPP1, RPL18A, TMEM175, QTRT1, REC8, PRSS21, NDUFB7, CYP2D6, ERBB4, MYH3, EDF1, FUZ, C19orf33, SHFL, SERTAD1, CATSPERG, S100A9, SPRR4, EDN2, TEK, SH2B2, IL33R, NPIPB15, AURKC, ZNF22, TMEM198, ADGRA2, PDGFRB, MUC12, HSD11B1, PRAF2, COX5B, NFATC4, TREM2, MAMSTR, TSPAN10, MSLN, NTRK2, ZPLD1, NICOL1, GPX1, SPACDR, SLC67A1, ZNF517, GABRA6, NFASC, SHOC1, CLN3, PLA2G4C, IGFBP3, ABHD14B, LAMTOR4, AK1, MUC1, SWSAP1, AKR1C2, CD14, CRLF2, C12orf57, YJEFN3, CUTA, ATP2A1, CGB7, PDGFRA, LRRC75B, PDE6G, PEAK3, TNFRSF14, C1S, JOSD2, ZNF580, LCAT, COPE, AKR1B10, WNT6, SPTA1, MICOS13, COL22A1, RRAD, ASGR1, TCAP, VEGFB, ARPC4, SERPING1, ETFB, TEX22, MIB2, IGF1, BST2, NOTCH3, GUCY2D, HSD17B1, PRSS27, CPNE7, BTBD19, ZNF205, COMTD1, RASL10A, DCST2, CXCR4, ODAD3, DHX58, MX1, ISYNA1, MRPL54, KIT, ZNF771, YPEL3, CLEC2B, ZNF579, NINJ1, IL24, ALPP, PRXL2A, C1orf53, RPLP2, SMO, SMIM1, BABAM1, SCNN1D, ORAI3, RSAD2, RPL36, SLC22A16, DNAAF4, TMEM54, PTP4A3, IFITM3, ASPHD1, TMEM240, SNCG, HLA-F, ZNF688, TLCD1, NENF, TRAPPC6A, VMO1, TMEM219, PGLS, PAQR6, SAT2, PREX2, CHCHD5, LCE3D, MAPK8IP2, WNT11, IKZF1, HLA-C, KEL, TMEM191C, MORN3, GADD45GIP1, PSMB9, KRTAP2-3, NDUFB11, NDUFS8, MYOM1, TAF1L, BRI3, COL6A1, INAFM1, HDAC5, CCDC78, NKX6-1, RTP4, HIGD2A, FAM89B, ABTB1, PAXX, EXOSC4, UFSP1, TMEM8B, AKR1C1, SCX, FLT4, H2AC25, POMZP3, CYP2E1, MXD3, TSHR, PLPP2, CYP1A2, MYO15B, PCSK4, VPS9D1, GPX4, STON1, B3GAT3, ITK, TMEM86B, UCN2, ESPN, CTSD, UCN, LRRC56, MEIS3, ETV2, P2RX6, SHF, CEBPD, S100A4, DRD4, KRT83, CCDC106, MZT2A, CYP3A4, RPS15, LIN7B, RPL13, PAFAH1B3, BBLN, GLI1, CCDC74A, APOBR, ECH1, TCEA2, HINT2, FAU, PRSS36, SOX17, SHH, GRIN2A, LCN12, RUNX1T1, CEL, ANKRD65, OXLD1, ALDH3A1, VASN, HLA-A, EGF, TMEM205, GDF15, KLHL30, IFNL1, SPMIP1, SYT8, CD22, TREX2, PPP1R16A, U2AF1L4, ETV7, GSTA1, DHRS3, H2AC6, SLC15A3, REEP2, GLIS1, FKBP1B, HCFC1R1, MMP12, UGT1A7, GRB7, FIS1, FTCD, CYP2C8, LGALS3BP, NDUFA3, GATA4, MX2, CLU, RANGRF, SLPI, MAGI2, PERM1, MRPS17, FAM174C, ANKS3, RNF208, ACSF2, RPS19BP1, REX1BD, COL11A2, SPAG4, SLC27A5, TMPRSS9, ARMC12, KRT15, PNPLA7, PSPN, HNF1A, MARCHF10, PGGHG, JUNB, FAM184B, TMPRSS2, KRT14, GRINA, CD86, SULT1E1, CFD, PHPT1, RPS27L, EPHA3, PCBP3, SLC2A5, PLPP4, CORO7, ACKR1, PRODH, MADCAM1, IFI27L1, CNFN, BEST4, PLK5, MCRIP2, SYT12, INHA, TMSB10, FLOT1, BGN, RNASEH2C, C1R, TMEM208, APRT, PRKN, EPHA7, UQCC2, DNASE1L2, ARL2, SLC47A2, RHPN1, SYTL1, PSD, NAGLU, CXCL11, ANG, DCN, ACAP1, C1orf122, ALDH3B1, ELOB, CD164L2, FPR1, TMEM91, AQP9, FNDC10, WDR83OS, PLAC8, RPS19, RABAC1, RAMP1, SFTPB, MYL9, NAT14, ZNHIT1, ABCG1, LRRC27, NAPSA, NPW, ODAPH, TKFC, MRPL41, CERCAM, ASIC3, ELMO3, FCGR3A, COMMD6, DPP7, IFI27L2, TRIM73, CDA, HLX, FUOM, GLIPR2, IGFBP6, KCP, HSD3B7, GSTP1, IRF7, FANK1, TMEM45B, KCNMB4, KLHL6, SMOC1, TMEM121, DGCR6L, DLK2, FAM167B, IDUA, LMNTD2, TSPO, EGFL7, HSD17B2, SLC45A1, GALT, RAC3, SMPD3, PRSS22, HSD3B1, NDUFB10, HSH2D, CYP2B6, ZFPM1, NPAS1, GPC3, ANKRD24, FBXO32, PIDD1, FCGR3B, CCDC157, TSTD1, VAMP5, CRYBA2, MYCN, WASHC1, VSIG10L, ATP5ME, MFGE8, LY6D, EPHA5, CLEC11A, CAPS, HEXD, PIERCE1, THOC6, IFI27, IL3RA, MAOA, MPL, PEX11G, HRCT1, RABL6, CYP2A7, PANX2, RHBDL1, ZNHIT2, ACKR3, A4GALT, SYP, CCDC159, FAAP20, TNNI2, KCNAB2, COX14, HOXC4, ADAMTS2, CYP4B1, LRRC61, RRAS, MZT2B, SLC48A1, BIK, PDCD1, ATP5F1D, COX8A, CADM3, HES4, CST3, RAPSN, PLA2G6, GAA, STRA6, MRPL55, CD81, EEF1A2, ADAMTS13, WNT1, S100A8, HCN2, CXCL10, STAC3, GIPR, NDUFA11, TMEM258, CD79B, TMEM141, NTHL1, IFIT2, H4C8, MBLAC1, TBC1D17, NTRK3, SUGCT, VWCE, PAX5, SEC31B, SPRN, KAZALD1, DAPK2, GATD3, LMTK1, HAPLN3, ENDOV, LAMTOR2, NT5C, ABCB1, COX6B1, FBF1, FLT3, COL6A2, PRF1, NPDC1, PRKCG, COX6B2, HSF4, SP140, RPLP1, SEMA6C, FBXL15, PSENEN, PGAP3, TMEM147, OASL, ZP3, UQCRQ, HAGHL, GMPR, IZUMO4, AMH, CYP2A6, MAGIX

Column: mmc4.xlsx-Sheet_4-MEG3-KD_Up-GeneName
Genes (841): CRLF2, ZMYND15, CLEC11A, SELENOO, ZNF805, HLA-C, GAMT, PMF1, CGB8, PRF1, ARL2, SERPING1, ZNF771, IFI44, WDR97, CYS1, COL22A1, ZNF580, FCGR3B, VMO1, NT5C, RTP4, CARD11, TMEM89, DLK2, MRPL55, ZNHIT2, SPAG4, FUZ, ALK, PRSS21, SPSB2, NAPSA, RSAD2, LYG1, PAFAH1B3, KRT83, CDK5RAP3, IZUMO4, TNFRSF14, CTXN1, ZNF524, ODAPH, FAM167B, PILRA, PPBP, LMO1, RAPGEF3, IFI27L2, SCARF2, PSD, NDUFB7, SH2B2, PLPP4, CADM3, MRPL41, NME3, LY6D, EXOSC4, FAM174C, SLC25A10, PEX11G, SYNGR1, NECAB3, ABCB1, APOE, INAFM1, ANKK1, MYL2, IFIT3, ALPP, RANGRF, ZNF581, RHBDL1, H4C8, GCNA, SPACDR, CLN3, CAPS, COX6B1, EDN2, SPTA1, BIK, SLC2A5, PAX5, C12orf57, TKFC, APRT, DUSP23, MRPL54, SULT1E1, FBXL15, FBF1, TM4SF19, SPINK1, ECH1, NPDC1, TMEM205, TMEM258, ZGLP1, CD22, UGT1A9, H2AC25, SDSL, NFASC, OPRM1, PCDH12, SHF, RAMP1, B3GAT3, OASL, BLOC1S1, SMIM45, PLA2G4C, NAT14, CCDC88B, CHCHD10, TMEM225B, SPATA32, ASPHD1, SDHAF2, TMEM160, NPIPB15, DCN, NOTCH3, GPX1, NFATC4, LRRC27, SUGCT, NUDT14, CXCR4, OAS1, GRIN2A, PTP4A3, SLC29A4, ZNF688, MPDU1, SLC47A2, MAGIX, FLT1, RPS19, CLDND2, ITK, EGF, LGALS9, S100A5, SP140, TREM1, WDR83OS, ALDH3B1, CXCL10, KCNAB2, RPP25L, LAGE3, SHPK, LY6E, MX2, SNCG, PRODH, BABAM1, SURF2, GPX4, S100A8, LAMTOR2, ATP2A1, PAPLN, TMEM147, KIT, KEL, SH2D6, CCN6, SCG5, BEST4, NAA38, GLI1, SLC67A1, FAM184B, GLI4, FXYD3, CYP19A1, REX1BD, LCN2, FLT4, CEBPD, HSD17B2, PIDD1, CHCHD5, IFITM10, CXCL11, HSD3B1, KNDC1, MCRIP2, ROMO1, ADAMTS5, IFI6, IGFBP4, SAA2, GATD3, MZF1, H4C14, DIPK1B, ALKBH7, CRYBA2, PIK3CG, CYSRT1, FLT3, DHRS3, IFI27L1, HSD11B1, PYROXD2, RPP21, ASPSCR1, GIPR, RPL13, GRN, CDC42EP5, TNNI2, CIMAP1B, SPATC1L, MAP1LC3A, TAF1L, AR, ABCG1, POLR2J3, HSPB8, INHA, TMEM175, MMP24OS, ESPN, DPP7, IRF9, SPRN, PAXX, IFI35, TMEM54, CDH16, MRPS17, ZNF414, CORO7, PEMT, NFKBIL1, CCDC157, C1R, CD81, MORN3, RUNX1T1, TIMP1, UGT1A5, CD7, SMO, PRPF31, ERG, RPL36, NDUFB10, PDZK1IP1, FANK1, KRT15, MDK, RPS9, RABAC1, SEZ6L2, CERCAM, TMEM45B, UXT, MYL9, CTF1, SEMA6C, SHC2, ZNF205, AKR1C1, PGGHG, RPL28, CNIH2, TMEM238, CYP2A6, SYP, PDE6G, HSD11B1L, APOBR, CYP3A4, ATP5ME, CFD, MSLN, ABCC6, IFFO1, PCP2, TCEA2, MAMSTR, APOD, ARPC4, EFNA4, HES4, STON1, TNFSF12, MEIS3, ACSF2, ZFTRAF1, SPRR4, MIEN1, TREM2, DNASE1L2, IGFBP3, THAP8, UGT1A7, IQCC, PYCARD, HLA-F, PGLS, CDKN2A, NTHL1, MYO15B, HCN2, ZNF517, VEGFB, ZNF579, RABL6, GALK1, PRKCG, IL33R, JUNB, UCN, TMEM134, ANKS3, C1orf53, IFNL1, GSTP1, ARSA, ARMC12, GABRA6, S100P, CDA, VPS28, ERBB4, PCBP3, CYP27A1, RAB26, KRT14, PRKN, PLAAT2, FUOM, FKBP2, IRF7, ZP3, COX5B, PEX16, TNFRSF10C, CD19, HEXD, EPHA3, PERM1, PCSK1N, TMPRSS2, CCL5, PDGFRB, HNF1A, MAPK8IP2, POLR2L, CEL, TERT, TMSB10, GLI2, ORAI3, LCN12, COMMD6, METRN, ETV7, MFGE8, MZT2A, CYP2E1, QTRT1, ZPLD1, RNF181, PLA2G6, FBXO32, CLEC2B, NDUFA7, UCN2, LGALS3BP, EPHB1, TCAP, FAM89B, TSTD1, SELENOM, HGF, NTRK3, H1-2, RPS27L, EDF1, CYP2A7, ADAP1, GNB1L, DDTL, CASP14, DENND6B, ITGB1BP2, ANAPC11, SCAND1, NKX6-1, SYNE4, MUC1, KRTAP2-3, SHOC1, PET100, CTSD, IFI27, SWSAP1, LMTK1, FIS1, ABHD14B, ODAD3, PSENEN, NTRK1, ABCA9, RPLP1, CCDC74B, WNT6, HCFC1R1, NOXA1, NINJ1, BST2, DHX58, CYP1A2, PRSS36, CA11, KLHL6, S100A13, UQCRQ, ANG, FAU, MRPL23, CCDC159, SMOC1, LRP1B, ENDOV, MX1, NENF, GADD45GIP1, PHKG2, SAXO4, TEK, EFEMP2, CCN5, C1QTNF12, AQP9, TMEM8B, TRIM73, OAS2, IGSF9B, PLAAT4, CSF3, NTRK2, GAA, TPM2, MAP4K1, SFTPB, NPEPL1, SMPD3, EBI3, BTBD19, BAX, ADGRA2, PRXL2A, SLC48A1, PDGFRA, RHPN1, IDUA, LMF1, COL6A2, ID1, LCAT, BBLN, MAGI2, SOX17, PEAK3, ISG15, IFIT2, HLA-B, MAOA, AMY2B, CNFN, CYP2D6, LCE3D, NUPR1, CATSPERG, SSR4, GLIPR2, NBL1, IKZF1, TMEM121, PPDPF, COMTD1, MICOS13, TTLL1, DECR2, ALDH3A1, RPS17, RPLP2, SPACA6, BCAM, NPIPA1, MUC12, IGFBP6, GPC3, CPM, HAGHL, COL11A2, U2AF1L4, COL28A1, THOC6, ELOB, PGAP3, SEC31B, TBC1D17, VSIR, CD86, CGB7, DDT, FPR1, EGFL7, YPEL3, REEP2, ACKR1, LSM7, TNFRSF25, PRRX2, AKR1C2, C5AR2, ATP5MC2, COX8A, H2BC5, ABTB1, ISLR, DEPP1, RPS28, HSD17B1, RASL10A, KAZALD1, COMMD4, PREX2, PRAF2, LRRC75B, LTBP3, HGFAC, NPBWR1, TEX22, SHH, NICOL1, COX14, REM2, FN3K, KLHL30, EEF1A2, TREX2, HLX, MMP12, SCRN2, DNAJC4, DPM3, ACKR3, IL4I1, FAM234A, S100A6, TMEM198, METTL26, MGMT, C1S, GUCY2D, ANKRD24, TSPAN10, HSD3B7, CA9, CYP2C9, CKB, SLPI, HINT2, GDF15, KCP, RET, SCNN1D, SCO2, DCST2, CD14, SHFL, ADAMTS2, HSH2D, HLA-DOB, VSIG10L, MYH3, MT1X, P2RX6, PSMB9, RPL18, FCGR3A, LRRC56, HDAC5, ZNHIT1, PNPLA7, PPP1R16A, AK1, RRAD, PLK5, GMPR, JAK3, IFITM3, CYP2D7, TEDC1, IL3RA, EPHA7, TMEM86B, TRAPPC6A, DAPK2, TMEM91, VWCE, RFNG, AMH, CRIP2, SYCE1L, SLC15A3, NSMCE1, GRM3, FNDC10, GRINA, ETV2, EPHA5, PANX2, EXOC3L2, GSTA1, RRAS, TSHR, REC8, TLCD1, PRSS27, PHPT1, ADH1B, BEST2, RGCC, PLAC8, TNNT1, BTK, DDIT3, ZNF284, CBY1, ETFB, CEACAM19, MZT2B, CPNE7, CD79B, OXLD1, HMOX1, LRRC61, PSCA, MIB2, PARP10, ACAP1, NPW, BBC3, RNASEH2C, KRTCAP3, SYT12, ANKRD23, SLC22A16, COL6A1, WNT1, VASN, FBXO44, ELMO3, RNF208, TMPRSS9, ATOH8, DGCR6L, IFIT1, LIN7B, CD164L2, SLC27A5, BGN, SECTM1, LAMTOR4, PLPP2, HSF4, NAA10, TLE6, DNPH1, IFITM1, CCDC106, APOL1, YJEFN3, TSNAXIP1, SYTL1, NPAS1, FLOT1, RAC3, SMIM1, SAMD11, GALT, SERTAD1, AURKAIP1, SLC45A1, PCOLCE, PDCD1, GALNT15, ZFPM1, CALML6, MUC6, IFI44L, TMEM191C, UFSP1, INO80B, ZNF22, C1QTNF6, NDUFA3, DRD4, ABHD14A, MYOM1, FOXH1, FDXR, CTSF, PSORS1C1, AKR1B10, TMEM240, FLVCR2, ATP6V1F, COX6B2, BRI3, THBS3, CYP4B1, DNAAF4, PRR36, SCNN1B, ARL16, PSPN, FAAP20, F12, JMJD4, TMEM219, STXBP2, CYP2B6, HLA-A, PRR22, NDUFA11, MXD3, AURKC, JOSD2, ANKRD65, LYRM9, NECAB2, FKBP1B, SPPL2B, MYCN, PEG3, PIGQ, S100A4, IL24, PCSK4, SLC33A2, IGF1, PTCH2, SERF2, BATF2, WFDC3, CLEC18B, HRCT1, NAGLU, CCDC78, EXOC3L1, HDAC10, TMEM141, HOXC4, COPS9, RPL18A, ZNF358, MYL6B, ZNF385A, MPL, ADAMTS13, NDUFS8, FTCD, ASGR1, CST3, KCNMB4, RAPSN, GRB7, CCDC74A, TGFBR3L, NRTN, C19orf33, PANO1, TMEM208, S100A9, INKA1, A4GALT, CLU, RPS15, POMZP3, CITED4, SAA1, STAC3, VPS9D1, C1orf122, MRPL12, SCX, POLD4, D2HGDH, TSPO, GLIS1, PAQR6, UQCC5, MADCAM1, ISYNA1, H2AC6, FAM229A, RPS19BP1, CUTA, UQCC2, NDUFB11, WNT11, VAMP5, STRA6, COPE, ASIC3, CSMD1, CCS, NOTCH4, SYT8, PF4, RHCE, PIERCE1, CYP2C8, MBLAC1, PRSS22, SIGIRR, DRC12, RNF112, SAT2, TPGS1, HAPLN3, LMNTD2, SLC22A14, HIGD2A, ATP5F1D, WASHC1, GATA4
